Paper: PMC12460838 (part 6 of 6)
Source: Rummagene, which extracts columns of genes from supplementary tables. Genes are given as human symbols even where the study used another organism, and not in the table's order.

Column: 41467_2025_62419_MOESM38_ESM.xlsx-Supplementary_Data_36-Unnamed_1
Genes (249): ABCA1, ABHD16A, ABO, ACAD10, ADAMTS7, ADORA2A, AIDA, AIF1, ALDH2, ANKRD6, APOA5, APOB, APOC1, APOM, ARHGAP20, AS3MT, ATP2B1, ATP6V1G2, ATXN2, B3GNT8, B9D2, BAG6, BAK1, BCAR1, BCAS3, BCKDHA, BET1L, BORCS7, BRAP, BTN1A1, BTN2A1, BTN2A2, C2, C6orf47, CARMIL1, CAV1, CAV2, CCDC63, CCHCR1, CDKN1A, CDKN2A, CDKN2B, CDSN, CEP68, CFB, CFDP1, CHST6, CIMAP1A, CLIC1, CLIC5, CNNM2, CNTNAP1, COL4A1, COL4A2, CSNK2B, CTSH, CUX2, CYP17A1, CYSTM1, DDAH2, DDX39B, DHX38, DMAC2, DTX1, DXO, EDNRA, EHBP1L1, EHMT2, ERICH4, ERP29, EXOSC5, FBP2, FDX1, FES, FGD5, FGD6, FLT1, FOXN4, FURIN, GFPT1, GGCX, GPANK1, GUCY1A1, GUCY1B1, H1-1, H1-2, H1-3, H1-4, H2AC12, H2AC4, H2BC10, H2BC17, H2BC3, H2BC5, H2BC6, H2BC9, H3C1, H3C2, H3C3, H3C7, H3C8, H4C1, H4C2, H4C7, H4C8, HAND2, HBEGF, HECTD4, HFE, HLA-B, HLA-DOA, HP, HPR, HSD17B8, HSPA1A, HSPA1B, HSPA1L, HSPB9, IGFBP7, IL6R, INA, IP6K3, ITPR3, KAT2A, KAT5, KCND3, KCNK3, KCNK5, KCNN2, KCTD10, LDLR, LSM2, LST1, LTA, LTB, LY6G5B, LY6G5C, LY6G6C, LY6G6D, LY6G6F, MAP3K11, MAPKAPK5, MAT2A, MIA3, MLN, MMAB, MORF4L1, MPIG6B, MSH5, MVK, MYH11, MYL2, MYO1H, MYOG, NAA25, NAGLU, NCR3, NDUFA12, NEBL, NELFE, NEU1, NEURL1, NFKBIL1, NFU1, NGFR, NLN, NOA1, NOTCH1, NR2C1, NT5C2, OAS2, OAS3, OIT3, OR2B6, PCGF6, PCNX3, PFDN1, PGBD1, PHACTR1, PID1, PITX2, PMFBP1, POM121L2, PPFIA4, PRRC2A, PSMB8, PSORS1C1, PSORS1C2, PSRC1, RAB1A, RAB5C, RBPMS, RELA, REST, RIC8A, RING1, RNASEH2C, RPEL1, RPH3A, RXRB, SAPCD1, SCGB1C1, SCGN, SERPINH1, SGTB, SH2B3, SH3PXD2A, SIPA1, SKIC2, SKP2, SLC17A3, SLC17A4, SLC44A4, SPATS2L, SPECC1L, STN1, TAF1A, TAP1, TBX5, TCF19, TCF21, TGFB1, TIMM29, TMEM116, TMEM170A, TMEM91, TNF, TRAFD1, TRIM38, TWIST1, TXNL4B, UBE3B, UQCC2, VARS1, VCL, VEZT, VWA7, WHR1, WIPI1, YBX3, YIPF2, ZBTB12, ZBTB46, ZFHX3, ZKSCAN3, ZPR1, ZSCAN26, ZSCAN31, ZSCAN9
